Paper: PMC12537965
Gene lists read by software from the paper's tables and supplementary files (Rummagene). Names were converted to human gene symbols, whatever the organism studied; row order is not kept.

Column: 41467_2025_64215_MOESM1_ESM.pdf-4-Unnamed_0
Genes (31): GBP3, RBM34, FASLG, HES4, CBR3, CXCR4, CD52, C9orf40, GOLGA8Q, CCL20, CEP20, C11orf97, DPPA4, ATP5F1E, ATP5F1B, C20orf96, EVI2A, FMO5, CCL4L2, CSRP3, FGF23, DNAJB12, CFHR1, GJA1, CFHR3, ALOX5AP, BCL2A1, CD74, C2CD4D, C20orf173, CDKN2D
